Gene lists read by software from the paper's tables and supplementary files (Rummagene). Names were converted to human gene symbols, whatever the organism studied; row order is not kept.

Genes (26): CXCR3, CD27, NCR3, CD8A, KIR2DL3, CD7, KIR2DL1, CCR7, KLRC1, CD69, KIR3DL1, CCR4, LILRB1, SLAMF6, NCAM1, TIGIT, ENTPD1, CD4, KLRC2, KLRK1, B3GAT1, IL7R, CCR6, CD226, CD38, CD14
Column: media-1.pdf-1-Mass_cytometry_antibodies
Caption: and iHEU samples. Infant samples were analysed longitudinally using a mass cytometry antibody panel (**Table S1**)

Paper: PMC10245741
